Paper: PMC7774722
Gene lists read by software from the paper's tables and supplementary files (Rummagene). Names were converted to human gene symbols, whatever the organism studied; row order is not kept.

Column: CAM4-9-9365-s001.docx-0-SUPPLEMENTARY_TABLE_1_Selected_DNA_damage_response_genes
Caption: of 28 DDR genes selected from FoundationOne gene panel were used for analyses (Table **S1**)  Table S1‐S2  Click here for additional data file
Genes (6): MRE11, HR, BRCA1, RAD51, RAD50, BRCA2

Column: CAM4-9-9365-s001.docx-0-SUPPLEMENTARY_TABLE_1_Selected_DNA_damage_response_genes_2
Caption: of 28 DDR genes selected from FoundationOne gene panel were used for analyses (Table **S1**)  Table S1‐S2  Click here for additional data file
Genes (9): BLM, FANCF, PALB2, BRIP1, FANCL, FANCD2, FANCA, FANCC, FANCG

Column: CAM4-9-9365-s001.docx-0-SUPPLEMENTARY_TABLE_1_Selected_DNA_damage_response_genes_6
Caption: of 28 DDR genes selected from FoundationOne gene panel were used for analyses (Table **S1**)  Table S1‐S2  Click here for additional data file
Genes (5): PMS2, MLH1, MSH6, MRC1, MSH2

Column: CAM4-9-9365-s001.docx-0-SUPPLEMENTARY_TABLE_1_Selected_DNA_damage_response_genes_8
Caption: of 28 DDR genes selected from FoundationOne gene panel were used for analyses (Table **S1**)  Table S1‐S2  Click here for additional data file
Genes (6): MUTYH, POLD1, CDK12, BAP1, BARD1, POLE
